Paper: PMC6702832
Source: Rummagene, which extracts columns of genes from supplementary tables. Genes are given as human symbols even where the study used another organism, and not in the table's order.

Column: OMCL2019-4654206.nxml--Target_mRNA
Caption: in ERCC1-positive cancers and its predicted targets are PARP4, ERCC3, TP53, and USP1 [160] (**Table 1**)  miRNAs that regulate NER genesRAD23BCSAXPGXPBERCC4RAD52PARP4ERCC3
Genes (6): ERCC3, PARP4, RAD52, ERCC4, ERCC5, RAD23B
